Paper: PMC6925869
Source: Rummagene, which extracts columns of genes from supplementary tables. Genes are given as human symbols even where the study used another organism, and not in the table's order.

Column: 12881_2019_936_MOESM1_ESM.docx-2-Gene_Symbol
Caption: and short deletions (DEL). In all 530 exome sequencing data of endometrial cancer samples, 886,37**1**  Additional file 1: Table S1. The number of mutation classification and type in 530 endometrial cancer patients. Table S2. The mutation frequency of top 124 mutated genes in 530 endometrial cancer patients. Table S3. The relationship between POLE mutations and four clinical characteristics by chi-square test. Figure S1. SNP and mutation istatistics in 530 endometrial cancer patients. Figure S2. Kaplan-Meier curve and Log-rank test for endometrial cancer patients based on POLE mutational status classification when excluded hypermutated phenotypes (more than 500 mutations per sample), N = 387. Figure S3. (A-B) GSEA of genes between mutant and wild type POLE endometrial cancer samples. Figure S4. (A) Kaplan-Meier curve and Log-rank test for endometrial cancer patients based on expression level of AMF/GPI classification. (B) Kaplan-Meier curve and Log-rank test for endometrial cancer patients based on expression level of AMFR/gp78 classification
Genes (122): XIRP2 CEP290 PCLO MED12 MDN1 RYR1 TP53 ZFHX4 ABCA13 PKHD1L1 DNAH8 DNAH2 CSMD2 APOB PPP2R1A KMT2B SYNE1 NBEA ADGRG4 TENM1 HERC2 MKI67 DCHS1 NIPBL FRAS1 TTN NSD1 COL6A3 NEB MACF1 AHNAK ZNF292 BCOR JAK1 HMCN1 TAF1 SMG1 PTEN POLE CACNA1E DNAH11 USP9X FLG USP34 PCDH15 DNAH3 DNAH9 RNF213 ADGRV1 PIK3CA EYS SPTA1 FAT2 DNAH10 LRTM3 DYNC1H1 MUC16 SYNE2 WDFY4 FBXW7 LRP1B LRP1 PIK3R1 ZFHX3 UTRN KRAS LAMA2 DYNC2H1 CHD4 RYR2 BIRC6 UBR4 TG WDR87 ARID1A ANK3 KMT2D RNF43 CSMD1 SACS KMT2C SZT2 AKAP9 PRKDC DNAH7 SI COL11A1 RYR3 FCGBP MUC17 ASPM SVEP1 HUWE1 WDFY3 ATM ARHGAP35 USH2A FSIP2 OBSCN MGA ANK2 CSMD3 FAT3 LRP2 PKHD1 CTCF FAT1 ABCA12 HERC1 DNAH5 LRRK2 FAT4 BLTP1 CHD3 DCHS2 CTNNB1 DST MUC4 AHNAK2 MUC5B SETD1B DMD
